Paper: PMC11378484
Gene lists read by software from the paper's tables and supplementary files (Rummagene). Names were converted to human gene symbols, whatever the organism studied; row order is not kept.

Column: 13000_2024_Article_1542.nxml-Table_1-Antibody
Genes (6): GATA3, FOXC1, ERBB2, PIP, AR, TRPS1
